Paper: PMC10098580
Gene lists read by software from the paper's tables and supplementary files (Rummagene). Names were converted to human gene symbols, whatever the organism studied; row order is not kept.

Column: polymers-15-01774.nxml--Formulation; polymers-15-01774.nxml--Formula
Caption: Kinetic release data are presented in **Table 2**  Kinetic release data of different SIM-loaded cubosomesR2F1F2F3F4F5F6F7F8F9
Genes (7): F5, F9, F8, F7, ATP5PF, F3, F2
